Source: Rummagene, which extracts columns of genes from supplementary tables. Genes are given as human symbols even where the study used another organism, and not in the table's order.

Genes (52): DUX4, CEP290, SLC3A1, PRPH2, COL17A1, PMP22, SLCO1B1, BBS4, LDLR, MUTYH, NEK1, TJP2, PROKR2, KCNH2, BBS2, PITX2, PPARG, CDH3, PDZD7, PARK7, COL6A1, HFE, CLCNKA, FGA, KRT5, PKD1, SGCB, CDH23, NPHS1, SLC36A2, CEP41, RET, FGFR1, TMEM127, LMNA, GJB2, CDKN2A, SLC26A4, MITF, FZD4, SCN1A, CPOX, BBS1, UROD, TYR, ABCC6, MYO7A, TECTA, CLCN5, MYOC, MFN2, SHH
Column: jmedgenet-2013-101713.nxml--Gene_locus1

Genes (44): EMD, DYNC2H1, PPP1R3A, POLG, TYR, HAMP, GJB6, FGG, NPHS2, OCA2, PKD2, SLC6A20, SMCHD1, SGCD, F5, CLCNKB, GDAP1, KCNQ1, ROM1, HFE, FOXI1, GGCX, SLCO1B3, OCRL, ATP2B2, EDNRB, HMBS, SLC7A9, FOXC1, ADGRV1, TGIF1, COL6A2, BAAT, MC1R, NSMF, OGG1, KRT14, SCN2A, ALAD, CYP1B1, ANOS1, PINK1, LAMB3, PCDH15
Column: jmedgenet-2013-101713.nxml--Gene_locus2

Paper: PMC3778050
